Paper: PMC10253396
Source: Rummagene, which extracts columns of genes from supplementary tables. Genes are given as human symbols even where the study used another organism, and not in the table's order.

Column: ijms-24-09362.pdf-2-Unnamed_0; ijms-24-09362.nxml--Unnamed_1; ijms-24-09362.nxml--mRNAs
Caption: four downregulated genes failed to effectively discriminate between patients with sepsis and healthy volunteers (**Table 4**)  Receiver operating characteristic curve analysis and suggested optimal cut-off values of seven mRNAs in diagnosing sepsis and predicting in-hospital mortality among patients with sepsisAUCS100A8S100A9CR1CD79AHLA-DQB2PLD4CCR7
Genes (7): CCR7, CD79A, PLD4, HLA-DQB2, CR1, S100A9, S100A8

Column: ijms-24-09362.nxml--Top_10_Downregulated_Genes
Genes (10): CD55, CR1, S100A8, VNN1, BNIP3L, LILRA5, S100A9, HMGB2, APOBEC3A, ANXA1

Column: ijms-24-09362.nxml--Unnamed_4
Genes (10): TCF7, CCR7, CD79A, CD79B, HLA-DQB2, VPREB3, PLD4, GNLY, NCR3, CD22
